Paper: PMC6098843
Source: Rummagene, which extracts columns of genes from supplementary tables. Genes are given as human symbols even where the study used another organism, and not in the table's order.

Column: 12953_2018_143_MOESM5_ESM.xlsx-networkin_predictions_filtered-Unnamed_2
Caption: to predict corresponding kinase-substrate relationships [42, 43]. NetworKIN analyses of the hyperphosphorylated motifs identified 2**5**  Table S3. This table lists all the candidate upstream kinases identified by NetworKIN analysis, for the upregulated phosphosites. Shown in the table is the substrate (phosphoprotein identified in the SRMS-regulated phosphoproteome), position (corresponding upregulated phosphosite), upstream kinase ID (candidate kinase known to target the corresponding phosphosite), NetworKIN score, kinase group (NetPhorest-annotated kinase group), NetPhorest score, STRING identifier (the corresponding STRING-annotated identifier/ID for the interaction between the kinase and its substrate phosphoprotein), STRING score, Motif sequence (the specific motif corresponding to the phosphosite that is targeted by the candidate kinase) and STRING path. (XLSX 16 kb)
Genes (14): SRMS, DAPK1, PRKCA, CDK5, RPS6KA2, PAK1, CDK1, MAPK13, MAPK10, MAPK11, MAPK8, MAPK12, GRK2, PRKCG
